Paper: PMC3747242
Gene lists read by software from the paper's tables and supplementary files (Rummagene). Names were converted to human gene symbols, whatever the organism studied; row order is not kept.

Column: pone.0071538.s008.xlsx-Sup5C_Pol2-RNA_maleFC_1_5-Table_S5C_Pol2_vs_RNA_Pol2_6-RNA_M_FC_1_5_ttest_0_1_related_to_Figure_6
Caption: 9,275 sites unique in male and female livers respectively (Fig. 1A; Table S1A in **File S1**)  This file contains Tables S1A through S6. Table S1A, Number of RXR and Pol2 reads and peak in male and female mouse liver: related to Figure 1 Table S1B, Male RXRa peak height >300; related to figure 1. Table S1C, Female RXR peak height >300; related to figure 1. Table 1D, RXRa peak distribution. Table S2A, ontology biological pathways; related to Figure 2. Table S2B, Kegg pathways; related to Figure 2. Table S3A, Male preferential RXR-binding sites: Male RXR peaks, RXR score >6; related to Table 1. Table S3B, Female preferential RXR-binding sites: Female RXR peaks, RXR score >6; related to Table 1. Table S3C, Male preferential RXR-binding sites: Male RXR only peaks, RXR score >6; related to Table 1. Table S3D, Female preferential RXR-binding sites: Female RXR peaks only, RXR score >6; related to Table 1. Table S3E, Female-Male overlap, RXR score >6; related to Table 1. Table S3F, Male preferential transcribed genes: Pol2 score >6;related to Table 1. Table S3G, Female preferential transcribed genes: Pol2 score >6;related to Table 1. Table S4A, Male preferential RXR-binding sites: Male RXR score >6 & Pol2 score>6; related to figure 5. Table S4B,Female preferential RXR-binding sites: Female RXR score >6 & Pol2 score>6; related to figure 5. Table S4C, ontology biological pathways; related to figure 5. Table S4D, Kegg pathways; related to figure 5. Table S5A, RXR vs RNA RXR>6-RNA F FC>1.5 ttest<0.1; related to Figure 6. Table S5B, RXR vs RNA RXR>6-RNA F FC>1.5 ttest<0.1; related to Figure 6. Table S5C, Pol2 vs RNA Pol2>6-RNA M FC>1.5 ttest<0.1; related to Figure 6. Table S5D, Pol2 vs RNA Pol2>6-RNA F FC>1.5 ttest<0.1; related to Figure 6. Table S5E, RXR-Pol2-RNA M; related to Figure 6. Table S5F, RXR-Pol2-RNA F; related to Figure 6. Table S6A, Comparison RXRa and Stat5b genes; Male- related to figure 4. Table S6B, Comparison RXRa and Stat5b genes; Female – related to figure 4.(XLSX)  Click here for additional data file
Genes (351): AADAT ABCG2 ACBD5 ACSM3 ACTB ACTL6A ADGRF1 ADSS2 AFF4 AFP AGXT2 ALAS2 ALDOC APIP APPL1 AQP4 ARHGAP6 ARL16 ARL4A ARL6IP1 ARMC8 ASB3 ASIC5 ATG16L2 ATL2 ATP11C ATP4A AVEN B3GALT1 BBS4 BCAP29 BDH2 BFAR BIK BOK BRCC3 C6 C8A C8B C9 CALR3 CAMTA1 CBX3 CC2D1B CCDC25 CCL25 CCNC CCNDBP1 CCNG2 CDADC1 CDC34 CDC37L1 CES3 CHD4 CHIC2 CHPT1 CIB3 CILK1 COPS9 COQ7 COX7A2 CPNE8 CUL2 CYB5R3 CYB5R4 CYCS CYP2U1 CYP7B1 DARS1 DDC DDX3Y DDX50 DMTF1 DNASE2 DNM1L DOCK8 DTYMK DUSP4 DYNC1I2 E2F2 E2F3 ECHDC2 EDEM2 EEF1AKMT1 EGFR EIF2B1 ELOVL3 ENPP2 ENPP3 ENPP5 ENSA ERGIC2 ERO1B F11 F2R FAM135A FAM171B FBXO36 FBXW2 FECH FKBP11 FMN2 FMO5 FNIP1 FOXN3 FOXQ1 FRMD8 GAS7 GCA GDE1 GLT1D1 GLYAT GOLGA7 GORASP2 GOSR2 GPC1 GPR146 GPR155 GRB14 GSTP1 GSTT2 GTPBP10 H2AJ HAO1 HCRTR2 HES6 HMG20A HMGA1 HMOX1 HOPX HSD17B12 HSD3B2 HSF2 HSPBAP1 IBTK IL1RAP INSIG2 INTU IPMK IRAK2 ITCH IVNS1ABP KLF16 KLHL24 KMT5B KRR1 LAMA3 LANCL1 LIFR LIN7A LPL LRPPRC LRRC39 LRRC51 LRRFIP2 LSM12 LY96 LYPLA1 LYRM1 LYRM2 MAP2K6 MAPK1IP1L MAPK8 MARK3 MAT2A MCM10 MED10 MED11 MIX23 MOB1B MORN2 MOSPD1 MOXD1 MPP7 MPV17L MRPL15 MRPL38 MRPL43 MRPL55 MRPS10 MTERF2 MTF2 MTIF2 MTRF1 MYEF2 MYO1B NABP1 NAPG NARS2 NCOA4 NDUFB3 NLRP12 NME2 NME4 NOX4 NPAT NR1I3 NR3C1 NSD3 NSRP1 NUDT7 NUFIP2 NUP58 OBP2A OCIAD2 OLFM3 OMD OSBPL1A OXR1 P2RX4 PAK2 PALMD PANK3 PCGF3 PCMTD1 PCNP PDCD4 PDE6H PEX10 PFDN4 PFN2 PIK3C2A PIN4 PIWIL1 PLEKHF1 PMS1 PNPLA7 PNPLA8 PNPO POLR1B POLR1F POLR3C PPM1K PPP1CB PPP1R14A PRKD3 PRMT6 PSMG2 PTCD3 PUM2 RAB5A RAB6A RANBP9 RAPGEF4 RARRES1 RBBP4 RBBP7 RBBP9 RCL1 RFC2 RFFL RLF RND3 RNF11 RNF114 RNF125 RORA RPA3 RPL23 RPL27A RPRD1A RPUSD3 RWDD3 SCARA5 SCP2 SCYL3 SDF2L1 SEC11C SEC22C SERPINA12 SERPINA5 SERPINA9 SERTAD3 SETDB2 SFT2D3 SLC13A2 SLC17A3 SLC17A8 SLC25A17 SLC25A33 SLC26A4 SLC35D2 SLC35E3 SLC41A2 SLC46A3 SLPI SNX2 SOAT2 SORT1 SPAG7 SPSB4 SRD5A1 SRD5A3 SRP19 SRSF11 SRXN1 ST3GAL1 STX17 SUCNR1 SUMO3 SUSD4 SYNJ2BP TANK TBC1D10A TBC1D20 TENT2 TFB2M TFF3 THAP4 THAP7 TMC7 TMEM141 TMEM167A TMTC4 TNIP2 TOMM40L TPK1 TPMT TPRKB TPST1 TRABD TREH TRIT1 TRPM7 TTBK2 TTC14 TTC33 TUFT1 TXNL4A UBXN2A UFSP2 UHRF2 ULK2 UROS USP3 UTY VMP1 WDR37 WDR70 WHR1 XKR9 YIPF4 YIPF6 YPEL5 YTHDC2 ZDHHC6 ZFAND2B ZFP2 ZMYND11 ZNF445 ZNHIT3
